Gene lists read by software from the paper's tables and supplementary files (Rummagene). Names were converted to human gene symbols, whatever the organism studied; row order is not kept.

Genes (252): AFF3, AGFG1, AGL, AHDC1, AKR1B10, AKT3, ALDH5A1, ALDH9A1, ALKBH6, ANKRD22, ANKRD9, APOA2, APOD, ARHGEF12, ARHGEF39, ARMC5, ATG4D, ATP2B4, ATP4A, ATP6V1H, ATRN, BTF3, BTK, C1QBP, C3, CALCOCO1, CAND2, CAP2, CAPN3, CARD19, CBLB, CD109, CD1B, CEP78, CEP89, CHI3L2, CLCC1, CLEC11A, CMC1, CNPY2, CNTN1, COTL1, CPA6, CRMP1, CROT, CSRP1, CTBP2, CTSZ, CUL1, CYB5R3, CYCS, DGKH, DHCR7, DIMT1, DLGAP4, DNAJC16, DNAJC9, DOLPP1, DPYSL3, EBP, ECEL1, ECI2, EEF2, EIF1AD, ELOVL5, ENDOD1, EPS8L2, F11R, FADS2, FAM174A, FBL, FBLN5, FBN1, FBRSL1, FBXL15, FBXL16, FBXO30, FBXO38, FCGRT, FEN1, FGFRL1, FGL1, FHIP2A, FOXA1, GALNT7, GCK, GCSH, GGNBP2, GPATCH2, GPHN, GSDMA, GSTO2, GUCD1, H1-3, HADH, HBA1, HBS1L, HECTD4, HMGB2, HMGCS1, HNRNPH1, HNRNPH3, HNRNPK, HOXB6, HPF1, HSPA8, HSPA9, IBA57, IL12A, IL38, ISOC1, ITGA1, ITPA, ITSN2, JAM3, KIAA1549, KIFC3, KLHL11, KTI12, LDHB, LDLR, LGALS1, LIPC, LSG1, LTBP4, LZTS1, MAP3K15, MAT2B, MEA1, METTL21A, METTL8, MEX3C, MEX3D, MIMS2, MIX23, MRI1, MSH2, MTNAP1, MYH13, MYH6, NACA2, NAP1L2, NAXD, NEDD8, NHERF1, NHP2, NIT1, NOMO1, NOVA2, NT5DC1, NUDT19, OSBP, PCBP4, PCDH17, PCK1, PDSS1, PDXP, PGP, PHF7, PITPNB, PLEKHG3, PLSCR1, PODXL2, POFUT2, PPIL4, PPP1CA, PPP1CB, PPP1CC, PPP1R16B, PPP1R18, PPP1R8, PPP1R9B, PPRC1, PRKDC, PRTG, PSKH2, PTDSS1, PTPN1, PTPN11, PYGB, PYGL, QPCTL, RABAC1, RBM12, RBMX, RDH12, REEP4, REEP5, REG4, RFWD3, RMDN1, RPN1, RTN2, SAMD4B, SAPCD2, SCEL, SCGB2A2, SELENBP1, SELENOF, SELENOT, SERPINB4, SF1, SFPQ, SGCE, SH3PXD2A, SHB, SIGMAR1, SIPA1L1, SIPA1L2, SLC49A4, SMARCAL1, SNRPA1, SNRPD3, SNU13, SORBS2, SPRY2, SPRYD3, SSR1, SUCLG2, SULT2B1, SYNPO, SYP, TAF7, TBC1D10A, TBL2, TFRC, TGS1, TMEM168, TMEM208, TMEM230, TMEM87B, TMUB1, TRIM11, TRIM27, TRIM47, TROAP, TTC38, TXLNG, UGDH, UQCRC2, USP34, USP54, UTP23, VCL, VPS37D, WWOX, ZDHHC6, ZMYM3, ZNF302, ZNF609, ZNF627, ZNF696
Column: MSB-17-e10016-s004.xlsx-humap2_promiscuous_proteins_txt-genename
Caption: Materials and Methods and surprisingly identified 253 proteins that participate in multiple complexes (Dataset **EV2**)  Dataset EV2  Click here for additional data file

Genes (225): ACBD7, ACTL8, ADO, AHDC1, ANKRD52, ANKRD9, ARHGEF38, ARMC6, ASPDH, ATPAF1, ATXN7L2, BCL2L15, BCL7A, BCL7C, BORCS7, BZW2, C11orf58, C18orf21, C19orf47, C1orf198, C2CD2, C3orf62, C8orf74, C9orf78, CAAP1, CAB39L, CCDC102A, CCDC12, CCDC127, CCDC170, CCDC186, CCDC32, CCDC71, CCDC74B, CCDC9, CCDC9B, CCNI2, CCNJ, CDC123, CDV3, CDYL2, CENATAC, CFAP184, CFAP97, CGB2, CHTF8, CLEC2L, CTAGE6, CTAGE8, CYSTM1, DCAF4L2, DNAJC28, DPCD, ECHDC2, EFCAB14, EIF3CL, EIF4E3, ELMO3, ENTREP1, EPB41L4A, EPC2, EPOP, FAM193A, FAM199X, FAM219A, FAM241A, FAM81B, FAU, FBRS, FHIP1A, FIZ1, FLYWCH2, FOXR1, FOXR2, GARIN1A, GARRE1, GPBP1L1, HDIP1, HEATR3, HUS1B, IAH1, IFI44, IFRD2, IFT70A, IFTAP, INTS15, INTS6L, KBTBD6, KCTD20, KCTD3, KHNYN, KIAA1143, KNOP1, KRI1, KRT222, LIN52, LIX1L, LRRC49, MAGIX, MEA1, METTL25, METTL8, METTL9, MICU3, MIX23, MND1, MORC4, MPPED1, MRPS33, MSANTD2, MTCL3, MTMR10, MTX3, MXRA7, NEUROG2, NOL10, NOL4L, NSA2, NUDT19, OGFRL1, PBDC1, PCDHB7, PCDHGB6, PDCD7, PEX39, PGCKA1, PHF20L1, PLAC1, PLEKHG3, PLEKHJ1, PNMA8A, POLR1D, POLR2J2, POTEJ, PPIAL4C, PPIAL4D, PPIAL4F, PPIAL4G, PPP1R35, PRPF38B, PSG3, PSG5, PSG8, PSMG3, PSMG4, PUSL1, PYROXD2, RBM33, RBM46, REX1BD, RMP64, RNF215, RPL26L1, RPL3L, RPL7L1, RPP25L, RPS4Y2, RRP15, RWDD2A, SAAL1, SANBR, SCFD2, SDF2, SDHAF3, SEPTIN4, SERTAD4, SFT2D3, SIMC1, SLC25A41, SLX4IP, SLX9, SNX29, SPATA22, SPATA33, SPIN4, SPRYD3, SSBP4, SZRD1, TAS2R41, TBC1D19, TC2N, TCF24, TCP11L2, TEX13A, TIGD3, TMCO4, TMEM184A, TMEM209, TMEM263, TOMM40L, TRABD, TRAPPC13, TRIM49, TRMO, TRMT11, TSPAN10, TSPAN11, TTC33, TUBE1, UBFD1, UMAD1, URB1, URB2, WBP1, WDR55, WDR7, WDR87, WDR89, ZBTB11, ZCCHC9, ZFR2, ZNF197, ZNF227, ZNF235, ZNF324, ZNF324B, ZNF391, ZNF468, ZNF544, ZNF550, ZNF610, ZNF627, ZNF813, ZNF816, ZNF888
Column: MSB-17-e10016-s001.xlsx-unchar_protein_annotations-genename
Caption: which we could transfer the annotation of the complex to an uncharacterized protein (Dataset **EV3**)  Dataset EV3  Click here for additional data file

Paper: PMC8111494
